Paper: PMC3480637
Source: Rummagene, which extracts columns of genes from supplementary tables. Genes are given as human symbols even where the study used another organism, and not in the table's order.

Column: mmc1.xls-Blatt1-Unnamed_7
Caption: Supplementary Table 1The 31 top differentially expressed genes after taking a multiple testing correction cut-off include nine cancer testis antigens (CXCL11, CT45A6, DAZL, DAZ1, CTCFL/BORIS, MAGE2B, DAZ2, RHOXF2B, MAEL). Eight of the 31 genes are involved in cell migration and adhesion (RAB13, MMP13, DYSFIP1, CETP, CNP2, SPARC, EMP2, SLC16A2), five genes are associated with immune responses (GBP5, LBP, SSX1, PNMA5, TNFAIP2) and four genes with cell migration and adhesion and immune responses (TGFB1, ITGBP4, LGAL3BP, SPP1). Intensity1 and Intensity2: KARPAS-299+ PBS, Intensity3 and Intensity4: KARPAS-299+ 1 μM 5-aza-CdR
Genes (30): APOD, CETP, CPN2, CT45A6, CXCL11, DAZ1, DAZ2, DAZL, EMP2, GBP5, GCNA, H2BC12, HORMAD1, ITGB4, LBP, LGALS3BP, MAEL, MAGEB2, MMP13, PNMA5, PPP1R27, RAB13, RHOXF2, SLC16A2, SPARC, SPP1, SSX1, TGFBI, TNFAIP2, WNT11

Column: mmc3.xls-Tabelle1-Unnamed_7
Caption: Supplementary Table 3After preselection of 725 genes that are described in Gius [25] and Carén [26] 85 genes were deregulated in our dataset. After multiple testing correction seven of these were found in our top 31 differentially regulated genes. Intensity1 and Intensity2: KARPAS-299+ PBS, Intensity3 and Intensity4: KARPAS-299+ 1 μM 5-aza-CdR
Genes (7): DAZL, GCNA, LGALS3BP, MAGEB2, PPP1R27, SSX3, TGFB1

Column: mmc2.xls-Blatt1-Supplementary_Table_2
Caption: Supplementary Table 2Ingenuity pathway analysis lists p53 and STAT3 among the most affected transcription regulators
Genes (11): EPAS1, HIF1A, HOXD3, JUN, NR1I2, NR3C1, PPARA, PPARG, SREBF2, STAT3, TP53
